Gene lists read by software from the paper's tables and supplementary files (Rummagene). Names were converted to human gene symbols, whatever the organism studied; row order is not kept.

Genes (288): RASA1, EXOSC5, GUF1, PARP11, AP2B1, SFXN1, TRAF1, CBX3, RPL35A, MCM2, RETREG3, PARP1, DACT3, CRKL, RAB1B, XPO6, PAPOLG, EXOC6, UBA6, BAP1, MZT1, INTU, AGO1, NOP56, RPL27A, DCK, SDHA, TET3, HSPA6, NDFIP2, PYURF, SLC9A6, PPP4R3B, TNRC6B, ZNF614, RSRC1, IL40, ECHDC1, RET, PPIA, CRK, DKK1, ATP5F1A, E2F2, GHITM, RICTOR, GNA13, ARID1A, CIPC, PPM1L, EPB41L4B, TIAM1, MAFF, ZIK1, HOXA7, PCSK1N, CCNT1, SLC18B1, STK40, RPL37A, EDC3, MAP4K4, NF2, MTSS2, HOXC13, JARID2, PRPF38A, TMEM9, C1QTNF9, KLHL27, CXCL12, FLNA, MYO1D, PPP2R5C, PAPLN, STOML2, CREG1, HIF1AN, AFF1, EMSY, SMAD4, CDH13, GIGYF1, C1orf198, LILRA2, ZNF460, PTPDC1, NFE2L1, ARL6IP5, MXRA7, LIPG, ARPC5, PTPRJ, FOXO3, ZNF587, POLR3E, IL25, RPA1, CCDC127, C2CD5, TXNIP, DBR1, SOX4, H2BC11, NPM1, YY1, SRC, PEX19, RDX, ACBD7, CKAP2L, FOXJ3, ZNF331, KMT2B, VPS26B, RHOA, ZC3H18, MCM4, ILF2, BLOC1S4, NOL9, SFT2D2, SLC30A5, C19orf12, PHF12, RAN, ZNF641, ZNF275, TSPAN1, YWHAE, SUPT7L, ZNF485, FZD3, PPIL2, TMEM182, MCMBP, GYG1, HOXD3, DMD, SRPX2, KLHL15, PHLDA1, SYDE2, RPL12, AGO2, NUMB, PAX6, XRCC5, SLC38A1, WASF3, MAGEA3, SPRY4, DOCK1, DICER1, CASR, NFIC, REXO2, KLHDC10, BACH1, CASKIN2, SFN, MAGEA6, SP7, FOXD4L5, EFNB1, PPP2R2A, SLC1A2, FZD1, JAZF1, NFATC2IP, PRKCE, SLC16A9, OTUD4, SDC4, BAHD1, MAGEA12, AKAP8L, SERTAD2, FRS2, RPS7, PPIC, FBXL7, ZBTB39, LMNB2, ZNF71, SNRNP27, PDE4D, DDX19A, DPYSL5, LATS2, ZNF678, ZNF805, DPM2, H2BC12, KLF13, ATP2A2, NUP43, GTF2E1, NLGN1, FBXL5, INHBA, RNF111, ANKRD52, FOXD4, ZC3H12C, PRRC2B, BCAS4, PLAGL2, NUS1, NUDT3, SELE, AR, ICAM1, XK, ETS1, SPRY3, CDC42SE1, MPRIP, MMP16, BRWD1, RHOBTB1, CYP27B1, GLI2, LRRC59, ABCB9, FAM193A, SMG1, PRORP, PNPT1, MET, MLH1, AKNA, SPRTN, RBM38, NCBP2, CDK1, SATB2, GABRB1, NUP188, ZDHHC6, IL5RA, SGPP2, RPS4Y1, ACADVL, QSER1, SRRM2, SPRED2, RAB18, FOXC1, TNKS2, SESN2, DNAJB4, CHMP4B, LAPTM4A, RANGAP1, TRRAP, RAB5B, CNBP, FRK, TBXA2R, DNAJC5, FOXD4L1, STMN1, SPRED1, TXNDC5, CCDC9B, RAB27A, NUCB1, MICA, NFAT5, TMEM109, MED12, ITGA5, SP1, FOXP3, DNAAF5, TAPBP, QNG1, RASA4, PLEKHB2, TRIB3, SPRY1, PUM2, NECTIN4, TOR1AIP1, RPL7L1, ARF1, FOXD4L4
Column: 12943_2018_912_MOESM3_ESM.xlsx-Table_S5-Unnamed_3
Caption: expression analysis to characterize miRNAomes related to EphA2high/low and EphB2high/low CRC cells (Additional file **3**)  Supplementary Tables. (XLSX 77 kb)

Genes (341): PGAM4, CBX8, APOBEC3C, ARK2C, ZNF805, RNF139, TDRKH, ATN1, SOX12, HIPK2, ZNF609, GLUL, GNG12, DIP2A, SP1, SCAMP2, MLF2, ARID5B, COPS7A, ZBTB34, PFKFB3, RGPD2, SRSF11, NDRG1, DAG1, CDK15, BANP, YWHAE, CEBPB, IGDCC4, CCNF, SAR1B, SYNGR1, SLC39A11, ADISSP, CTDNEP1, PBX2, H1-2, RNF187, TSLIG3A, TUBB, PRRC2A, WFIKKN2, KMT2B, MLN, PMPCA, TIMP3, REPS1, DRAP1, PDPK1, ENTREP3, PKM, H1-4, ARL6IP1, DDX54, EPN1, ATP2B4, SYNGR2, SLITRK5, H2BC21, UBFD1, MTA1, WDR45B, PABPC1, MDM4, DDX21, TRIM28, GTPBP1, KMT5A, ARL8A, KMT2A, FHOD1, SLC5A6, PSMD11, ULK1, STIM1, FKBP4, TAGLN, MT-ATP6, TPST2, CBX6, SPRY4, B4GALNT4, AAR2, RPS6KA4, MAPK8IP3, RC3H1, ARHGAP32, RPS15A, GPAT4, BCLAF1, ANKRD42, SNX8, GAPDH, CLCN7, NHERF1, DLX5, RBPJL, UST, FAM110B, SLC7A2, RRM2, TFF1, PTMA, KIF1A, NEDD4L, POLR3H, ANKRD13B, CEACAM6, AK2, SALL1, LRCH4, RIN3, NME2, TSPYL1, ATG9A, MUL1, NPLOC4, CHD8, EFHD2, CHTF8, NCS1, PDP2, MT-ND5, SPEF1, SHANK3, CSDE1, TAB2, NPTXR, HOXA7, UNK, NOS1AP, MCRIP1, MAP3K9, ANKRD52, SLC48A1, ERRFI1, YARS1, RPL10, TLR5, EPB41, SLC6A6, RAD18, CLSPN, MIDN, MYG1, KCTD15, PGAM1, RPS6KL1, KCTD2, PCBP1, CSTB, PPIA, GDF11, SEC22C, ARPC1A, CCNI, NOLC1, BICDL1, EVI5L, TRIM41, RABAC1, NDE1, PAK1, PCP4L1, UBE2L3, BCCIP, MED28, PPP1R11, PLAGL2, TMBIM6, SHMT1, RPL18A, ACTG1, AKAP13, SQSTM1, GJB1, PRPF38B, WBP2, GPRIN1, MNT, ABL1, PPIB, PAX2, PTTG1, BRSK1, NUTM1, RPS10, CCND2, ZMAT5, TRAF7, ZNF655, ZBTB46, TPGS2, STRIP2, KIF3B, ASCL2, TXNIP, PPARGC1B, HDGF, STRN4, WIPF2, NFIX, E2F3, PLXND1, SEPTIN9, FOXK1, ALDOC, ARHGDIA, MTCH2, NFASC, PA2G4, RPS9, ATP6V1E1, PNMA8B, ABCC5, MSANTD3, ADIRF, SELENON, BARHL1, ARRB2, SACK1H, NANOS1, ZFP36L1, CALM3, TTLL12, RPL7L1, MICALL1, MT-CO1, MKNK2, H2BC18, URM1, MYC, KDM6B, NKX6-2, RTL8C, NSD1, SEPTIN8, GRID1, SF3B3, MEX3A, PLCB1, EPM2AIP1, GDE1, LMNB2, USP6, RUNX1, MIER2, MYBL2, SBK1, PNRC1, SPATA2, SPNS1, UBE2D3, MFGE8, CDKN2A, YWHAZ, MINK1, POLL, HES4, NF2, AJAP1, APEX1, ADAMTS14, EIF5AL1, COQ6, REEP3, GTF2F1, COPZ1, LASP1, ARHGEF2, CREB1, KCNK3, C22orf39, CLSTN1, TMEM184B, WASF2, CD81, ASPH, EN1, TMUB1, NFKB2, ATP5F1B, NAV1, NMD3, SLC2A5, NIBAN2, RPL23A, PSMD6, FAM3A, CASZ1, NECTIN1, MTRF1L, PRRC2B, AHDC1, ITPRIPL2, PEA15, HNRNPUL1, TACR3, U2AF2, AP2S1, GGA3, LARP1, BAK1, HLA-DOA, EIF1, CAPN15, ILRUN, H2BC12, CCDC106, PRMT2IP, RCE1, FAAH, SRM, PHACTR4, TEX2, NCEH1, TSPYL6, STAT5B, ZNF787, MMP17, MTMR3, ZYX, PPIAL4G, TLNRD1, NECAP1, DDX24, VAC14, MRPL34, SRP54, OLR1, AP3M1, MCM7, TMEM11, LIMS2, NID1, NACC1, KLHL38, TMEM127, MCM5, RPS2
Column: 12943_2018_912_MOESM3_ESM.xlsx-Table_S6-Unnamed_3
Caption: expression analysis to characterize miRNAomes related to EphA2high/low and EphB2high/low CRC cells (Additional file **3**)  Supplementary Tables. (XLSX 77 kb)

Paper: PMC6271583
